Source: Rummagene, which extracts columns of genes from supplementary tables. Genes are given as human symbols even where the study used another organism, and not in the table's order.

Genes (18): CCL21, CCL3, CCL22, CCL13, CXCL13, CCL19, CXCL14, CCL5, CXCL9, CXCL16, CCL28, CXCL10, CCL17, CCL2, CXCL8, CCL20, CXCL11, CX3CL1
Column: v1.xml-Table_1-CHEMOKINES

Genes (16): CCR5, CXCR2, CCR7, CCR4, CCR2, CCR6, CXCR1, ACKR1, CCR3, CXCR3, CX3CR1, CXCR5, CCR1, PTPRC, CCR8, CXCR6
Column: v1.xml-Table_1-CHEMOKINE_RECEPTORS

Paper: PMC3311125
